Paper: PMC11894178
Source: Rummagene, which extracts columns of genes from supplementary tables. Genes are given as human symbols even where the study used another organism, and not in the table's order.

Column: 41467_2025_57655_MOESM11_ESM.xlsx-Gene_and_Probe_Details-nCounter_Host_Response_Panel_-_Gene_and_Probe_Details; 41467_2025_57655_MOESM11_ESM.xlsx-Annotations-nCounter_Host_Response_Panel_-_Annotations; 41467_2025_57655_MOESM11_ESM.xlsx-Functional_Themes-nCounter_Host_Response_Panel_-_Functional_Themes
Genes (767): IRF1 IFNG CD80 IFNA8 STAT5A GBP5 NOTCH1 CCR5 RAB31 CCL1 IL9 IL17RA CCL27 ITGB2 HLA-DPB1 HMOX1 MAPKAPK2 CCL15 IL37 TLR3 PRKCD MAP3K1 CSF1R IL38 PIK3R6 CXCL9 EVL UBA52 IFITM3 PARP1 CBLB KLRK1 PLCG2 GK RNF31 CD2 IL17C PELI2 GZMA HPGD BCL3 APOBEC3G RPS6KB1 ITGAE RB1CC1 KIR2DL3 PYCARD PRKCA AP1M1 HLA-DMA CTSZ TCN2 LCK CD209 CCL17 STK11IP IL34 EGLN1 PTPN6 CCL19 APP LAT GADD45B TRIM21 EIF2AK2 UBE2L6 IL18 CASP3 GZMH DEFA4 TMEM140 SIGIRR PELI1 ACKR3 LTA4H TNFSF18 SCARB2 PGK1 IFNA5 IL1RAPL1 IL23R ACKR4 FCAR HLA-DPA1 FCRL2 PIK3CB CD36 MAP2K7 CD22 LAMP3 CD247 IL32 ITGAM APBB1IP RBPJ IKBKB CEBPB PTK2B C2 IL4 ACSL3 TLN1 PSMB9 IL2 STRAP CCR9 TLR8 IL6R CRK CSF1 ITLN1 ADGRE5 ALOX5 ATG4A MS4A4A CARD16 HLA-E IL22RA2 CTLA4 IL10RB MSRA CGAS IRAK1 CX3CL1 MLKL CREBBP CUL1 RHOG KLRB1 BDKRB2 ATG10 BPI HSP90AB1 TRAT1 IL1RAPL2 IL22RA1 IL31RA IL36RN CCR3 IL20RB NCR3 ATF6 TBX21 PTPRC PECAM1 YWHAQ SMAD5 RIPK1 DNAJC10 MGAM IRF7 FASLG RAB5C CCL16 XBP1 SIRPA PSMB8 NFE2L2 PPIA MAP3K5 FOXO1 NEO1 PLAUR TCIRG1 CBFB RGMA IL33 ITK JUN IL26 TNFRSF17 PSMB10 NCF2 CFLAR IL36R ACKR2 MAPK9 ITGB7 JAK1 HSP90AA1 REL GUCY1B1 EIF3F TNFSF4 MRC1 DDX5 NCR1 ALPL NCF4 VWF IL11RA TXN SIGLEC5 EPHX2 KPNB1 IL1RAP RELA ABCF1 CXCL8 NOD2 LTF MAVS CCL28 MAFB CXCR3 HLA-C TRAF3 MAPK13 IL3 BCL2 CASP4 SORT1 NCF1 CCL20 TYROBP RIPK2 FOXP3 IKBKG CXCL17 F5 TPP1 EBI3 PARP9 MAP3K7 IL2RG RSAD2 TXNIP IL18BP IL1R2 CCL21 CD70 NFKB1 HLA-DQA1 SLC2A3 DYSF IL18RAP BCL6 PIK3CA RIGI CBL IL21R IL6 CCR1 TLR2 IL1A DDIT3 CD6 MAP2K2 LYN AIM2 IFI16 IFNA2 VCAM1 IFNGR2 UBE2N OAS2 SLC11A1 ATP6V1B2 CCL26 ICAM3 RUNX3 PSTPIP1 ATF4 PIK3CD PRF1 CXCR4 TGFBR2 TAB2 IL24 GZMB CPA3 IFNLR1 MAPK14 JUNB NOX1 CCR4 TCL1A SSR1 VRK3 HAVCR2 HK3 TNFRSF9 CCR2 P2RX7 MDFIC CCL22 MX1 BCL2L1 HCK CD4 HSP90B1 PLCG1 HERC5 RNF114 GCA RNF135 GNS ATM TCF7 DIABLO NDUFS8 ALAS1 IL17RB DDAH2 PSAP TRAF2 FOS MIF LILRA6 RIPK3 IL13RA1 LILRA3 IRAK4 IFNAR1 IFI44 JAK3 TIMP2 CD8A CXCL5 CD14 GNLY ATP6AP2 IRF9 TNFSF13B RAC2 MAP3K8 HMGB1 TIGIT CXCL6 PIK3CG STAT2 MAP2K3 IL20RA KRAS IL25 TRIM56 IL17RD LRRK2 KLRD1 PLEK TRAF6 IL17D TAP2 PTGS2 CARD11 TLR4 SOD2 ALPK1 ALOX5AP CXCL1 CSF2RB IL12RB2 CCL2 MAP3K3 PDCD1LG2 IL31 IL12A APOL6 IL15 MYC IL11 CCL23 ADGRG3 ADORA2A NGLY1 SELENOS IL36A CCR8 ELANE DNAJA2 CD3G IL2RA BLK RBCK1 PIK3R3 ATG13 NTNG2 ACSL1 ITPR3 XCR1 CXCL10 CCRL2 BCR STING1 LCP2 ATP6V0D1 CD1E CD27 CCR7 CXCL14 IKBKE PIK3C3 SOD1 AKT1 ULK1 OAS1 ALOX15 CXCR1 IL2RB IFNL1 FCGR2A TLR6 NFAT5 IL23A TGFB3 FPR1 PXN GSK3B SUGT1 TRIM22 PSEN1 TLR5 TIFA ATF2 TAP1 TNFRSF18 ACVR1 CRP NFATC1 IL3RA WIPI1 CALM1 LILRA5 PTGER4 PLIN4 MAP1LC3A CTSW TAB1 C3AR1 CTSS ITGAX ANPEP KLRC1 KIR2DL1 IFI27 LGALS3 NRAS MT2A LILRB2 DERL1 CCL24 MS4A2 CD86 BNIP3 NFKB2 CD38 AP1G1 MARCKS TLR9 MEFV C3 EOMES CXCR5 TBK1 S100A12 DTX3L IL36G CD68 HLA-A BST2 LTC4S PIK3R4 ZAP70 GPX7 CD244 RPS6KA1 EIF2AK3 NFATC2 TRIM6 GSTM4 IL20 TLR7 CX3CR1 IFITM1 CD8B STAT5B OASL TNFSF10 MKNK1 LIF RNASEL CDK4 SOCS3 TMPRSS2 TNFRSF1A IDO1 DHX58 AIF1 IL1RN TNF SOCS1 SYK CD79A GUSB PFKFB3 IFNB1 TBP NFATC3 TOLLIP IL27RA RASGRP1 IFIT3 MAF GBP2 CXCL16 CAP1 IL7R FAS BDKRB1 BECN1 ACE SMAD4 LITAF CD19 OAS3 MS4A7 TGFB1 SELL LRG1 NLRC5 IFITM2 NPC2 ERN1 IL18R1 LAMP2 IL10 IL17F CSF2 TBXAS1 LAT2 LCP1 FBXO6 PRCP AKT2 ETS1 CEACAM3 NEU1 LTBR ACSL4 GATA3 CCL18 TNFSF9 OSM SEM1 NFATC4 CD59 CCNC SERPINA1 CCR10 CTSL IL10RA CCL8 MCL1 CASP10 NOS2 IL5 TNFRSF10B IL21 TXK ARRB2 RASGRP4 GUCY1A1 CD163 CXCL13 JAK2 HLA-DQB1 RACK1 PLG ICOSLG MRPS7 CHUK VEGFA IFIT1 CCL13 PRKCQ ATG3 HAMP SPI1 CD276 ADAR FPR2 NLRP3 IL33R IL36B RPS6KA3 IL12RB1 JAML IL13RA2 IL1R1 ISG15 IFNK OS9 ICOS GBP4 IL27 ITGAL CCL5 SAMHD1 IRF4 LAMP1 ATG7 AHR ENTPD1 LAG3 PANX1 GLB1 ALOX12 CD3D VAMP3 FURIN TANK SP1 CD40 WAS CD79B ULK2 THOP1 TNFRSF4 AP1S2 NMT1 CD84 VSIR CCL14 HLA-DMB IFIT2 BATF CCL25 IFNAR2 IL17RC SPIB CXCL2 CD3E SMAD3 PLAT ACOX1 PLEKHA1 CXCR6 PDHB IL19 C1QBP IL12B CXCL11 IL17A CXCR2 C5 IFI35 NRDE2 TNFRSF25 PNOC TRIM5 HSD11B1 DDOST PIK3R5 PTPN4 CD44 MME CASP1 PTGER2 IL5RA IFNL4 LEF1 CSF2RA TRIM25 CCL7 LANCL1 ZBP1 PAK1 PLAU IL16 CYSTM1 IFNA6 HDC TYK2 MVP HLA-B LCN2 HLA-DOB MYD88 AKT3 CD28 CD81 CD69 NT5E IL22 CDH1 SH2D1A GBA1 C5AR1 TLR1 IFI6 NAE1 IGFBP7 AGT LIMK2 IL9R IFIH1 PRKCSH IL4R FGR NLRC4 NKG7 GAB2 XAF1 CXCL3 RAB7A IL13 STT3B MARCO FCGRT CYP2E1 SDHA TGFB2 CXCL12 HPRT1 CASP5 KDM6B IFNW1 MTOR MS4A1 HLX CSF3R FYN IRAK3 NAMPT LTB GLA APEX1 GBP1 IL17B CSF3 PRDM1 TRIM33 TRAM1 FCRL4 THBS1 RELB OAZ1 HCST LDHB MAPK8 SP100 RAF1 SELE CD274 STAT4 CCR6 STAT6 IL7 HLA-DRA CD40LG IL6ST CR1 MAP2K4 IRF3 CTSA IL1B NLRP1 CCL11 IL17RE PDCD1 CASP8 STAT3 ATG12 MAPK1 IL15RA CTSG STAT1
